Paper: PMC9367689
Source: Rummagene, which extracts columns of genes from supplementary tables. Genes are given as human symbols even where the study used another organism, and not in the table's order.

Column: Table_1.xlsx-Supplmental_Table1-Unnamed_1
Caption: NDNF (P = 1.10E-05), C5orf22 (P = 2.41E-04), and STK17B (P = 3.30E-04) ( **Supplementary Table 1**)  Click here for additional data file
Genes (268): AARS1 ABCC1 ACSM3 ACSS1 ACTG1 ACTMAP ACTR3C ACVR1C ADAMTS3 AGA AGAP9 AGBL1 AGTPBP1 AK9 ANAPC1 ANKDD1A ANKRD10 AP1M1 APOL5 APPL1 ARRDC1 ASAH2B ATF7IP2 ATIC B3GALT6 B4GALT2 BEND7 BICC1 BTC BTNL8 BTNL9 C15orf40 C19orf44 C1QTNF4 C5orf22 C6 C9orf72 CAMTA2 CAND2 CARM1 CBR1 CCDC167 CCDC28A CCDC40 CCDC61 CCDC82 CD209 CD320 CD33 CD4 CD5 CDC16 CDC40 CELSR2 CENPH CEP104 CFAP91 CHURC1 CLEC12A CLEC2B CLVS2 CNTNAP1 COG4 COLQ COQ6 COX16 COX7A2L CPS1 CRIPTO CTC1 CUL1 CYBRD1 DAP DCTD DMRT2 DPT DRC2 DRC3 DTD1 EDEM2 EGLN2 EML4 ERCC6L2 ERI2 EXOSC6 FAAH FAAP24 FAM177A1 FBF1 FBXL17 FCGRT FHL3 FMO3 FRAT2 GADL1 GALNT16 GALNTL6 GATC GBE1 GCN1 GGPS1 GNG12 GNL2 GSDMC GSTP1 HSF2BP HTRA3 ID1 IFNLR1 IFT46 IL12RB2 ILKAP IQGAP2 ITGAM ITGAX KDELR2 KDM3B KIAA0753 KIFC3 KLHL18 KSR1 L3MBTL2 L3MBTL4 LAMC1 LEMD2 LETMD1 LIN52 LRRC3B LRRC43 LRRC58 LRRC8B LSM14B LTBR LY75 LYSMD4 MACF1 MAK16 MAN1A2 MAP3K6 MAPRE2 MCM10 MED19 MED6 MEIOC MEN1 METTL6 MFAP3 MGRN1 MILR1 MIX23 MRPS21 MST1 MTURN NABP1 NAV3 NDNF NDUFA7 NGLY1 NINJ2 NSMF NUDT8 NUP153 OPRL1 OSCAR OXCT1 PADI2 PBX1 PCBD1 PCYOX1L PDE2A PEX7 PLCL1 PLXDC2 PMM1 PNPLA7 POLDIP2 POPDC2 PPIE PPM1B PPP1R14A PPP1R7 PPP2R3C PRDM8 PRIM2 PSRC1 PTER QPRT RAB27A RAB43 RABL3 RAC3 RBBP9 RCN3 RFT1 RFWD3 RGS19 RGS3 RNF168 RNF6 RPRD1B RPRD2 RRP1B RSU1 SCCPDH SCN9A SCPEP1 SCRN1 SDC3 SDCCAG8 SEC14L5 SEC23B SEPTIN11 SERPINF1 SETD3 SETD4 SGSM2 SH3D19 SHD SHPRH SIGIRR SIRPB1 SLC37A3 SLC39A13 SMIM26 SNX15 SNX16 SORD ST3GAL3 STK17B SUCLG2 SUPT4H1 SUSD5 SYNE2 TAF4 TAPBPL TARS2 TBCE TCEA3 THEM4 THOC7 TMA7 TMEM223 TMEM38B TMTC1 TOGARAM2 TP53BP2 TPBG TREX1 TRIM65 TRIM69 TRPV3 TSEN54 TSPOAP1 TTLL9 TUBGCP3 UBA7 UXS1 VANGL1 VPS37C WDR53 WDR5B ZFP41 ZFP90 ZMYND19 ZNF229 ZNF426 ZNF471 ZSCAN18

Column: Table_1.xlsx-Supplmental_Table2-Unnamed_1
Caption: NDNF (P = 1.10E-05), C5orf22 (P = 2.41E-04), and STK17B (P = 3.30E-04) ( **Supplementary Table 1**)  Click here for additional data file
Genes (154): ABCA2 ABCF2 ACADVL ADGRE2 AGAP1 AKR7L AMACR ARNT ASNSD1 ATP6V1E2 C4A CAMSAP2 CBLN3 CCDC134 CCDC93 CCNT2 CCT8 CD52 CDC16 CDC42SE1 CDS2 CENPM CEP85 CEPT1 CHD7 CHURC1 CMTM8 COG6 COPS4 CORO2A CPS1 CRIPT CSDC2 CTSK CTSS CUL3 DDOST DHRS1 DRC8 EIF3C EIF4B ELP5 EPHB4 EPS15 ETV7 FCN1 FOLR2 GGNBP2 GIGYF1 GLB1L GLIPR1 GNLY GOLPH3L GPBP1L1 GPR4 GSTM1 GSTM5 HEATR1 HLA-B HLA-C HLA-DOB HLA-DQA1 HLA-DQB1 HLA-DRB1 HLA-DRB5 ID1 IL17RC ING5 INTS4 IRF5 JOSD2 JUP KCTD15 L3MBTL2 LCAT LCLAT1 LHPP LRRC46 LRRC47 LY6G5C LY75 MCCC1 MEAF6 MED16 MEI1 METTL2B MGMT MICB MMACHC MNDA MROH6 MRPS9 MSH4 MTIF2 MYOG NCLN NDUFS2 NEMP2 NPDC1 NRDC NT5M OLFML3 ORMDL1 PAPOLA PBX2 PHTF1 PIERCE2 PMM1 PMS1 POLR1B POLR1H POLR3H PPP1R1C PPP4R3B PSMD13 RAB15 RAB6C RERE RIC8A RIN1 RNF215 RPRD2 RTN4 S100A6 SCIMP SCRN2 SEMA4D SLC22A15 SLC23A3 SLC71A2 SMIM1 SMIM19 SMU1 SPNS1 SVIP TBKBP1 TESK2 THOC5 TLR4 TM2D1 TMEM116 TMEM50B TMEM80 TNFRSF18 TTLL12 TUFM TYW2 UBE2F UBE2L3 UBE2Z WASF2 YIPF5 ZC3H15 ZNF266

Column: Table_1.xlsx-Supplmental_Table3-Unnamed_1
Caption: NDNF (P = 1.10E-05), C5orf22 (P = 2.41E-04), and STK17B (P = 3.30E-04) ( **Supplementary Table 1**)  Click here for additional data file
Genes (7): CDC16 CHURC1 CPS1 L3MBTL2 LY75 PMM1 RPRD2

Column: fimmu-13-941398.nxml--Gene
Caption: with the mRNA expression profiles results, eight common genes were identified and showed in **Table 2**  The common genes identified by both transcriptome-wide association study (TWAS) and differentially expressed genes (DEGs) for juvenile idiopathic arthritis (JIA)FCN1SIRPB1C6FRAT2ITGAMRGS3MNDA
Genes (7): C6 FCN1 FRAT2 ITGAM MNDA RGS3 SIRPB1
